Source: Rummagene, which extracts columns of genes from supplementary tables. Genes are given as human symbols even where the study used another organism, and not in the table's order.

Genes (33): SELL, HLA-DPA1, HLA-DPB1, KLRB1, MS4A1, CD2, GZMA, SH2D1A, GNLY, CD247, HLA-DQB1, GZMK, KLRD1, ITK, SLAMF7, FCGR3B, CD52, NKG7, CD3D, ITGAL, LCK, CD48, MX2, IL2RG, CXCR4, CXCR6, IFIT2, TRAT1, OAS1, SDC1, CD1C, CXCL11, CD27
Column: Table_2.xlsx-Sheet1-Gene
Caption: Figure 3C . TOP three key gene modules, which included 33 common DEGs ( **Supplementary Table S2**)  Click here for additional data file

Genes (1375): NR6A1, APOBEC3G, BMPR1B, MAP3K14, HLA-DQA1, HLA-DRB3, CASP3, SCG2, BTK, RARB, CMKLR1, CCN1, EGF, CRLF1, LTBR, RASGRP3, IFNGR1, NR1D1, IDO1, ECPAS, CMTM8, IL11, TNFRSF6B, LPA, RXFP2, LTBP3, IL1R1, TNFRSF9, FCGR3A, ARTN, TNFSF12, LEAP2, CD48, ACVR2B, HLA-DMB, FGFR4, TLR4, ELN, LGMN, ANGPTL5, GCG, RORC, IFNA5, FGFR2, FGF11, DES, ESR1, RXRG, PRDX1, LHB, HTR3B, GLP1R, SOS1, CCL24, NR4A2, CACYBP, TNFRSF12A, REG3G, STING1, NFATC1, GALP, VGF, PTGDS, SLPI, TNFRSF18, GFAP, IL36A, HLA-G, S1PR2, INSL4, KLRC1, CARD11, PRL, KLKB1, VAV1, PML, CRH, FABP5, ULBP1, BPI, GMFB, LIFR, FAM3C, INHBE, S1PR1, PPP4C, ARG2, IFNL2, CXCR1, MDK, HSPA5, ZAP70, RABEP2, FGF19, EREG, ACKR2, TINAGL1, TAPBPL, MPL, LTA, NR2F6, EDNRA, RFX5, PTH2, LCN1, CTSS, GDF2, PLXNA2, KDR, PGLYRP3, PGRMC2, MCHR2, TNFRSF4, OXT, SYK, PPY, EDN1, TNFSF18, PTAFR, CGB2, PRKCG, UBXN1, INPP5D, JAG1, PIK3CA, IL12A, VIPR1, C8G, SCGB3A1, SYTL1, CXCL1, IL23A, IGF1R, FASLG, ZC3HAV1L, CSF2RA, NOX5, GDF5, MUC5AC, HLA-DPB1, MC3R, ULBP2, CCL11, CD40LG, ESR2, STC1, CCL27, THRB, TRIM22, CETP, AR, CSRP1, JUN, KIR2DS1, LCN6, DEFB103A, NPR3, CELA1, STAB2, CDNF, MPO, IFNGR2, PGR, GAL, S100A7, MAPT, LGR4, BRD8, SECTM1, TGFBR2, ACVR1B, FLT1, PRLH, PIK3R3, FGF10, SEMA3F, PDYN, PROCR, NOX1, LCN15, UCN2, COLEC12, CXCL16, TRPC4AP, OSTN, NRP2, BMP1, MR1, TEK, APOH, PSMD7, RAET1G, IL17B, DEFB106B, CCR3, RFXANK, HSP90AA1, IL22, TAP1, APLNR, AREG, INSL6, JAK2, FABP6, IL32, NR1H4, DEFB105A, SAA1, BMP15, CBL, DEFA3, LEPR, ADRB2, RAET1E, PRTN3, SLC11A1, BST2, IL17RD, PSMC5, GRP, RAC1, HAMP, NUDT6, PLXNB3, S100A12, DEFB114, LCP2, TNFRSF14, TMSB4Y, PRDX2, S100A5, CLEC4M, TNFSF4, PTH2R, HSPA1L, ELANE, KRAS, RELA, VCAM1, GUCA2A, GIP, CXCL6, NR3C1, IL10, CYBB, IL13RA1, BPHL, BMP5, NOS1, CCN3, KCNH2, MAVS, FGF12, HSPA8, NR2C1, TNFRSF10A, CRIPTO3, HNF4A, CCL4, TBK1, DEFB103B, CALCB, TMSB15A, CD247, NR2C2, UCN, PSMD6, HSP90AB1, OSGIN1, HLA-F, CR2, DEFB1, TNFRSF13B, ARAF, S100G, CGB3, SPP1, PTHLH, TRIM27, TMSB4X, APOBEC3H, HTR1A, SEMA4F, PENK, MUC4, CXCR4, MAPK8, FSHR, PRKCB, SEMA4C, NFAT5, TLR3, DHX58, POMC, LYN, IL33, NCOR2, IL17C, RBP7, IGF2R, FPR1, BDNF, IL9R, IL22RA2, IL12RB2, CXCL10, SPINK5, IL24, PTGS2, CRABP2, BPIFA3, IL1RN, LCK, PPP3CA, BMP6, BPIFA2, FGF8, NODAL, TXK, CD8A, CD1B, NFKBIZ, ACKR1, CCR7, CTF1, CDH1, IL5RA, CSF1, PDGFA, CREB1, SDC4, HGF, UCN3, BMP10, ACKR4, NRP1, IL21R, FOS, SEMA3C, PI3, APOD, LECT2, PTH, CALCRL, IL7R, HLA-DQA2, PTPN6, HLA-E, NGFR, MAP3K8, DEFB108B, TNF, MICA, TGFBR1, BCL3, DEFB118, GDF9, PI15, RBP5, RXFP1, IFIH1, HNF4G, SSTR5, IREB2, CER1, GDF3, FABP9, GZMB, CD72, KLRD1, LRP1, CCR6, IL17RC, PPP3R2, LTBP1, CCR9, PCSK1, PTK2, PF4, DEFB132, DEFB106A, BPIFB1, NCK1, TAC1, CYSLTR1, IFNA7, KLRC3, VEGFD, NFYB, MTNR1B, CX3CL1, CGB5, NFYA, EGFR, PRLHR, PGLYRP2, BECN1, PDGFD, CLEC11A, IL4R, DEFB129, DEFB104A, C3, FABP2, PAK1, NRAS, SEMA6C, ANGPTL6, NRG2, IFNA2, CGB1, S100A13, NPPA, STAT3, CTSG, LYZ, DKK1, RLN2, OXTR, DEFA1, UNC93B1, GH2, PIK3R1, FGF6, CAMP, LOC102724971, CXCL11, CRABP1, PIK3CD, INHBB, PSME1, VAV3, MSR1, IL3RA, NTS, NGF, FABP3, KIR2DL5A, PMP2, ACTA1, WFDC2, HBEGF, ANGPT4, IL6R, BMP4, RAET1L, IFNA4, CTSL, CSH1, HTR3E, THPO, KIR3DL1, ACO1, DEFB124, APLN, CD28, IFNA16, ISG15, NDP, S100A8, PDGFRB, RAC3, AGT, DEFB131B, RAF1, TGFB3, MAPK1, IL20RB, IFITM1, IGF1, LANCL1, SEMA4A, UTS2B, STAT1, NR0B2, PTGER3, CSF2, CCL1, DEFB121, PIK3R2, CCN2, SPAG11B, CCL2, SCTR, DCD, FGF16, RXRB, F2R, BRAF, RLN3, GAST, TRH, IL18, PSMC1, CCL22, NR1H2, SFTPA2, IL12B, AKT2, CMA1, FLT3LG, SFTPA1, F2RL1, PDF, DEFB119, MIA, CD8B, SSTR1, CXCL5, CANX, MYDGF, AQP9, PLAU, CCL4L2, PTN, TAFA5, ANGPTL3, GHRHR, NTF3, PLA2G2A, ANGPTL4, FGF22, ZC3HAV1, ADA2, IL37, MAP2K2, SDC3, TIE1, IFNLR1, CTSE, PDGFRA, GRN, FLT4, RNASE3, GREM1, IL36G, CST4, PROC, GDF6, MAP2K1, CRLF3, CXCL12, CD79B, GPI, PTGDR2, DEFB131A, ICAM2, FGF14, CHGA, HSPA1B, SEPTIN7, LIF, PTGER1, OGN, CSF3, CNTFR, LTB4R2, NCK2, TNFRSF1A, IL10RA, LCN2, TLR2, STC2, LEFTY1, KIR2DL4, SHC2, KL, CALR, MARCO, IL23R, IFNK, PIK3CG, GMFG, ARRB1, NR1H3, CGA, GHR, RNASE2, FGF21, ERAP2, CD3G, FURIN, ADIPOR1, GNLY, OPRD1, IL15, CXCL17, EDN2, CD79A, NMBR, IL12RB1, DAXX, PRLR, CD74, RNASEL, HMOX1, IL16, AVPR1A, TNFRSF11B, ISG20, GDF7, PNOC, SH3BP2, NR4A1, MC4R, CCL4L1, ILK, IL2RA, NR5A1, AGRP, NFATC3, TNFRSF13C, CXCR5, ITGAL, PSMD10, IRF3, CTLA4, CCR10, SEMA3B, GDF11, DEFB130B, AVP, TG, ENDOU, XCR1, FGFR1, FAM3B, LMBR1, SH2D1B, DDX17, RIGI, CD70, LCN8, FGF23, FGR, PGLYRP4, ELAVL1, KNG1, TNC, ANGPTL2, IL13, TNFRSF11A, PLCG1, DEFA6, LHCGR, HLA-DRB1, SLIT1, ISG20L2, TNFSF13, EIF2AK2, IL17A, KIR2DL3, GPER1, CD19, PSMD3, VIM, NCR2, CYSLTR2, RELB, IRF7, IKBKG, CD244, SHC4, CALCR, AGER, IL17RB, CSF1R, KIR2DS3, VEGFC, ADRB1, CCRL2, DLL4, FCGR3B, FAM3D, IL36RN, DEFB104B, SEMA3D, FGFRL1, LTF, CD1E, BPIFB3, EED, GCGR, ECD, CD320, MASP1, HRG, SEMA4D, KITLG, CCL3, PTH1R, HLA-DOA, CCL5, IL17RE, CD4, S100A1, HDAC1, PSMD4, GALR3, CMTM1, ANGPTL7, FGF18, CD86, IFNA10, SP1, JUND, LCN9, RETN, IL33R, IL18R1, SORT1, CSF3R, CXCR3, IRF1, PDK1, FGF1, GPR33, IKBKE, CLCF1, BMPR1A, BMP8B, PSME3, FYN, PRKCQ, NPPC, CCL17, IL2RB, GRAP2, NR2E1, NR2F2, IFNA17, SLC29A3, KLRC2, LBP, PLXNA3, CSPG5, IL1A, REG1A, CGB8, PLXNA1, DEFB4B, DEFB113, LCN10, GHRH, TNFRSF17, TCHHL1, CXCR6, PLAUR, RLN1, CCL13, SEMA3E, KLRC4, PDCD1, ESRRB, INSR, FGF4, GSK3B, PYY, NR1I3, NFATC2, ANOS1, SAA2, ABCC4, FPR2, BID, DUOX2, A2M, MBL2, LTB4R, TAP2, CLDN4, HSPA2, INSL5, HDGF, APOM, ACVRL1, GNRH2, HSPA6, KLRK1, BPIFB2, IL26, DEFA4, HLA-DPA1, NRG1, HTN1, PMCH, RASGRP1, MSTN, PSMD5, HLA-DRA, IRF9, MMP9, PSMD13, NLRX1, BPIFA1, PPARD, CCL3L3, IL18RAP, GHRL, NFKBIA, TAFA2, GNRH1, TGFA, TK2, IGK, NEDD4, PSMD14, ALB, ERAP1, PIK3R5, FGF20, PSME2, APOBEC3F, OASL, NR0B1, SKIC2, TNFRSF21, IL5, DEFB136, IFNL1, DEFB135, UMODL1, MMP12, ANGPT1, PSPN, VDR, BMP2, TRAF3, CD209, NR3C2, SEMA5B, GPHA2, PAK6, IFNE, OBP2B, AGTR2, GRB2, CCL21, BMP3, DEFB107B, FCER1G, SEMA5A, CCL7, LOC102723407, ESRRA, ACVR2A, ICAM1, AZU1, TAPBP, CKLF, HLA-A, CNTF, GPHB5, INHBC, CSH2, BACH2, PAK3, MC2R, CCL14, B2M, LGR6, PSMD2, AZGP1, IRF5, LEFTY2, CCL3L1, CHUK, SEMG2, LGR5, GDF15, SLIT2, ROBO2, DMBT1, CMTM2, PDIA2, SSTR2, AHNAK, SFTPD, PRKCA, CRHR1, TNFRSF1B, DEFB134, HSPA1A, TANK, DEFB115, PPP3CB, PGLYRP1, OSMR, APOBEC3C, IL36B, TMSB15B, MASP2, RFXAP, SEM1, EDN3, TNFRSF25, RAC2, S100A2, PTGER2, KIR3DL3, TSHR, NRTN, PIK3CB, IFNAR2, IFNW1, GDF1, TEC, AGTR1, S100B, IFNG, PTGER4, FGF3, TNFSF14, PTPN11, RABEP1, PPARA, CBLC, PAEP, ADM, DEFB130A, PTGFR, DEFB125, SOCS1, MX1, CALCA, VAV2, UTS2, LAT, IFNA1, NR2E3, CHP1, PSMC2, IL38, TSLP, INHA, IFNL3, FIGNL2, LMBR1L, TAFA4, NPFF, S100P, LALBA, CSF2RB, NFKBIB, DEFB128, VIP, LCN12, SEMA6B, PRF1, ADIPOQ, GKN1, AMELX, IL11RA, HLA-C, PTPRC, GDNF, AMHR2, AVPR1B, PDIA3, AKT3, CRHR2, CGB7, RSAD2, PSMD11, NOX4, NCR3, TSHB, NR5A2, ESM1, GBP2, VIPR2, PPIA, CD81, RBP1, TYROBP, TNFRSF10B, ROBO1, IL34, IL17RA, IL31, IL13RA2, CD3D, PDGFB, SRC, HTR3D, CCL23, IL2RG, NR4A3, INSL3, PGC, HCK, IL4, PLXNB2, CAT, ADM2, NFKBIE, CSK, FCGR2B, IL9, FSHB, SEMA6A, IFNB1, ORM2, TNFSF10, PTX3, EPOR, ACKR3, CMTM3, TGFB1, NPR1, VEGFA, THRA, EPO, GIPR, PPP3CC, DEFB126, NAMPT, NCR1, FGF17, TMSB10, TUBB3, IL27, JAK1, SEMA7A, CYLD, LILRB3, CRP, CXCL3, LIMS1, IGL, SHC1, DEFB4A, CDK4, TYK2, IL6, CCL20, PTGDR, SPAG11A, CXCR2, IL21, EBI3, TNFSF8, OGFR, FGF13, KIR2DL2, LTBP2, HTN3, THBS1, CRIM1, CHP2, CCL16, BCL10, AIMP1, DEFB110, ADAR, SBDS, ENG, GNRHR, DEFB107A, BPIFB4, S100A7A, IL1B, CCL26, ANGPTL1, NFYC, DEFB116, MTNR1A, WNT5A, RNASE7, HLA-DRB5, TGFBR3, SLC22A17, IL17D, DCK, MAPK3, S100A9, CXCL13, NPY, TYMP, PLCG2, NOD2, TLR1, PLSCR1, SEMA4B, IL1R2, ITK, SEMA4G, HJV, DUOX1, PF4V1, FAS, CD1C, DEFB105B, ADRM1, INHBA, XCL2, DEFA5, FABP12, BMP8A, LCNL1, SLC40A1, SEMA3A, TPM2, TNFRSF10D, IFNA14, TCF7L2, BLNK, PDGFRL, SEMG1, IL27RA, NFKB1, FLT3, EPGN, ZYX, IFI30, HLA-DMA, PSMC4, LTB, S100A3, MALT1, KIR2DL1, IL19, MC1R, TLR8, PSMD1, CMTM4, TNFSF9, HLA-DRB4, ADCYAP1R1, C5, S100A10, CCR4, OPRM1, PROK2, ITGAV, NOD1, ESRRG, FGA, FGFR3, GLP2R, HTR3A, ACTG1, ADIPOR2, SH2D1A, TAFA3, COLEC10, PGF, AMH, RXRA, PLXND1, TFRC, PSMC6, TOR2A, GHSR, CTSB, PSMC3, TXLNA, IFNAR1, GH1, MAPK14, NRG4, PAK4, AVPR2, IGF2, HLA-B, PLXNC1, MIF, CRLF2, LACRT, SST, NDRG1, MICB, IFNA21, MANF, NTF4, NMB, INS-IGF2, CCL8, S100A6, ITGB2, LTBP4, NPPB, GPR32, BPIFB6, RBP4, NFATC4, UBR1, CD22, CDC42, IL7, CORT, CXCL9, PLXNA4, NRG3, PSMD8, CCL15, MX2, AKT1, JAG2, PTK2B, APOBEC3A, HLA-DOB, CHGB, KIR3DL2, GALR2, PLTP, TRHR, SOCS3, FGF5, IFNA13, SLC10A2, RARA, IL6ST, RARG, PROK1, AEN, BIRC5, TLR7, IGH, CCR8, TPT1, IL22RA1, MLN, RETNLB, CCL25, BMP7, IAPP, IL20RA, CCR5, TNFSF13B, CCK, PLXNB1, TNFRSF10C, CD1D, CMTM6, DEFB112, CX3CR1, TFR2, INS, NENF, RORB, FGF2, SERPINA3, S100Z, TNFSF15, PCSK2, HMGB1, ANXA6, IL10RB, SERPIND1, NR1I2, IL20, C3AR1, SCT, CCL19, TNFAIP3, CSHL1, OPRK1, RHOA, DEFB123, CD14, MLNR, IL1RAP, IL3, CMTM7, IL2, NOS2, BTC, NR2F1, FABP7, KIR2DS5, IL31RA, RXFP3, TNFRSF8, TNFRSF19, HLA-DQB1, WFIKKN1, IL15RA, PLAAT4, NOX3, TAFA1, MET, PPARG, R3HDML, TKFC, ROBO3, OBP2A, HRAS, HSPA4, C5AR1, VTN, S100A14, CCL18, CD40, FCGRT, S100A11, TRIM5, GPR17, SOS2, LEP, VEGFB, KIR2DS4, XCL1, CXCL2, TNFSF11, TMPRSS6, RORA, SEMA6D, DEFB127, PPP3R1, LRSAM1, ACVR1C, BPIFC, SEMA3G, IL25, GDF10, SDC1, AP3B1, SLURP1, SHC3, CXCL8, EDNRB, CRIPTO, NR1D2, ICOS, ULBP3, CBLB, IL17F, GRK2, DEFA1B, PDGFC, HFE, TGFB2, CD3E, FCN2, OAS1, CXCL14, IFNA6, FABP4, PAK2, OSM, MCHR1, HDGFL3, CMTM5, CIITA, NEO1, C5AR2, SDC2, HCST, PAK5, RBP2, FGF7, PSMB8, BMPR2, IFNA8, OPRL1, TACR1, GREM2, OLR1, S100A16, PPBP, CD1A, EPPIN, IL36R, IKBKB, ORM1, GNAI1, CCR1, HTR3C, QRFP, CCL28, FGF9, CHIT1, SOD1, AMBN
Column: Table_4.xlsx-Sheet1-Gene_symbol
Caption: with DCM and AF. 1793 immune-related genes were obtained from the ImmPort database ( **Supplementary Table S4**)  Click here for additional data file

Genes (171): C3, VILL, CXCR2, SH2D1A, KLRF1, DPEP2, PLXNC1, RTL3, ANO1, TMEM121, FAM216B, FRZB, NTF3, CD74, HLA-DQB1, JCHAIN, COL12A1, IL2RG, LY9, BST2, KCNMB2, BLNK, ST8SIA1, IFI6, FAP, ASPN, SELL, ACKR4, TMEM35A, P2RY13, GAPT, MX2, PTN, SLAMF7, MNS1, CD3D, NKG7, AOAH, GNA14, ITGAL, HLA-DMA, APOA1, TLR7, TPSAB1, MS4A1, EDIL3, CXCL11, CTHRC1, B4GALNT4, RSPO3, KRT7, CD1E, PLA2G7, TTLL1, ATP1B4, CD1C, C12orf75, GZMA, C1QTNF2, SDC1, PTGFR, POU2AF1, KLRB1, PDE1A, TCF21, CRHBP, MZB1, BCL11B, PPBP, CCDC3, CD27, JAML, ITK, IGSF10, RAMP2, RCN3, NPY5R, NT5E, LCK, TRAT1, PI16, HAAO, GNLY, DPT, SLC16A9, OMD, FFAR2, GSTM5, CASP1, HAPLN1, SSUH2, CXCR4, COL15A1, CTSK, GRIA1, CXCR6, FCN1, LST1, PDE5A, CTSW, TREX2, ASPA, DACT1, FCER1A, LUM, HLA-DRA, OGN, AGTR2, ZNF423, MAPK10, CPA3, MKX, QPCT, CD96, KLRD1, MFAP4, SYTL1, KCNK17, CD72, FOXS1, HTR2B, PCOLCE, CD2, CRTAM, CD247, KCNS3, CD52, CST7, CMTM2, SPON2, HLA-DPB1, FCGR3B, C1orf54, RASGEF1C, OAS1, BCL2A1, NRIP2, SYNPR, EPHA3, CMA1, PLAC8, KIT, BTN3A1, HPGDS, GFRA3, CRISPLD1, HLA-DPA1, GZMK, RGS13, TMEM119, PKHD1L1, MS4A2, CYP4F3, CENPA, SIDT1, HLA-DMB, SYTL2, MDK, LSMEM2, P2RY10, SLC6A1, IFI44L, IFIT2, IL32, CD48, ICOS, TESPA1, LASP1NB, CRACD, VMO1, MYOZ1
Column: Table_1.xlsx-Sheet1-Unnamed_0
Caption: expression trends were removed, we obtained 184 DEGs ultimately ( Figure 2C, D , **Supplementary Table S1**)  Click here for additional data file

Genes (30): KLRB1, IL2RG, CD247, CD3D, ITK, CD1E, CD1C, CD74, HLA-DQB1, GZMK, MS4A1, CXCR6, SELL, GZMA, KIT, CD27, HLA-DRA, CD2, CXCR4, CD52, FCGR3B, CD48, TLR7, SDC1, LCK, KLRD1, ITGAL, SLAMF7, CXCL11, NKG7
Column: Table_3.xlsx-Sheet1-Radiality
Caption: 30 hub genes from 184 DEGs through the seven algorithms of plugin cytoHubba ( **Supplementary Table S3**)  Click here for additional data file

Genes (30): SDC1, GZMK, NKG7, CXCL11, SLAMF7, CD2, SH2D1A, CD74, CD3D, TLR7, FCGR3B, CD247, KIT, IL2RG, CD1E, CD52, ITGAL, CXCR4, HLA-DRA, HLA-DQB1, LCK, SELL, MS4A1, CD1C, CD48, KLRD1, GZMA, KLRB1, ITK, CD27
Column: Table_3.xlsx-Sheet1-Closeness
Caption: 30 hub genes from 184 DEGs through the seven algorithms of plugin cytoHubba ( **Supplementary Table S3**)  Click here for additional data file

Genes (30): TLR7, CXCR6, KIT, CXCR4, SELL, KLRD1, GNLY, CD48, ITK, GZMK, CD74, CD2, HLA-DRA, CD247, CD1C, SLAMF7, SH2D1A, KLRF1, ITGAL, LCK, CD3D, FCGR3B, CD27, NKG7, GZMA, KLRB1, CD52, IL2RG, SDC1, MS4A1
Column: Table_3.xlsx-Sheet1-EPC
Caption: 30 hub genes from 184 DEGs through the seven algorithms of plugin cytoHubba ( **Supplementary Table S3**)  Click here for additional data file

Genes (30): CD74, GNLY, KLRD1, CD52, GZMK, CD27, SH2D1A, CD2, HLA-DQB1, CD3D, FCGR3B, TLR7, GZMA, CD247, SLAMF7, LCK, CD48, SELL, KLRF1, CD1C, MS4A1, IL2RG, ITK, KIT, CXCR4, NKG7, KLRB1, ITGAL, HLA-DRA, CXCR6
Column: Table_3.xlsx-Sheet1-MNC
Caption: 30 hub genes from 184 DEGs through the seven algorithms of plugin cytoHubba ( **Supplementary Table S3**)  Click here for additional data file

Genes (30): GZMA, HLA-DPB1, CD52, GNLY, KIT, HLA-DRA, IL2RG, CD247, SH2D1A, ICOS, CD2, KLRB1, LCK, ITK, GZMK, CXCR4, CXCR6, FCGR3B, CD48, NKG7, KLRD1, SELL, HLA-DQB1, ITGAL, SLAMF7, CD27, CD1C, KLRF1, CD3D, HLA-DPA1
Column: Table_3.xlsx-Sheet1-NCC
Caption: 30 hub genes from 184 DEGs through the seven algorithms of plugin cytoHubba ( **Supplementary Table S3**)  Click here for additional data file

Genes (30): HLA-DRA, CD3D, NKG7, CXCR4, KLRB1, SELL, CD48, KIT, ITGAL, SDC1, TLR7, CD1C, CD2, HLA-DQB1, GZMK, FCGR3B, GZMA, LCK, ITK, GNLY, SH2D1A, IL2RG, SLAMF7, KLRD1, CD247, MS4A1, CD27, CD52, KLRF1, CD74
Column: Table_3.xlsx-Sheet1-Degree
Caption: 30 hub genes from 184 DEGs through the seven algorithms of plugin cytoHubba ( **Supplementary Table S3**)  Click here for additional data file

Genes (30): CD1E, CD48, CD247, CD52, GNLY, MZB1, MDK, IL2RG, CST7, CD3D, ITK, GZMK, GZMA, HLA-DQB1, SLAMF7, JCHAIN, CD2, LUM, ICOS, MS4A1, LCK, HLA-DPB1, HLA-DRA, HLA-DPA1, SDC1, NKG7, CD96, APOA1, KIT, KRT7
Column: Table_3.xlsx-Sheet1-EcCentricity
Caption: 30 hub genes from 184 DEGs through the seven algorithms of plugin cytoHubba ( **Supplementary Table S3**)  Click here for additional data file

Paper: PMC9888493
